Source: Rummagene, which extracts columns of genes from supplementary tables. Genes are given as human symbols even where the study used another organism, and not in the table's order.

Genes (302): ABL1, AIRE, ARID3A, ARID5A, BARHL1, BARHL2, BARX1, BATF, BHLHE40, CDX4, CREB1, CREB3, CUX2, DBX1, DLX2, DLX5, DMRT1, DMRT2, DMRTC2, DUX1, DUXA, E2F1, EFNA2, EHF, ELK4, EN1, EOMES, ERG, ETV7, FERD3L, FOS, FOSL1, FOSL2, FOXA2, FOXD2, FOXJ2, FOXJ3, FOXL2, FOXP1, FOXP2, FOXP3, FOXR2, GATA5, GFI1, GFI1B, GLI2, GMEB1, GMEB2, GRHL1, HBP1, HES5, HIF3A, HMG20B, HMGA2, HMX1, HMX2, HNF4A, HOXA10, HOXA4, HOXA9, HOXB13, HOXB8, HOXD10, HOXD13, IRF1, IRF9, IRX3, JUND, KLF13, KLF5, KLF6, KLF7, KLF8, KLF9, LBX1, LBX2, LCOR, LEF1, MAFB, MAFG, MAX, MAZ, MECOM, MEF2A, MEF2B, MEIS1, MEOX2, MSC, MTF1, MYB, MYEF2, NANOG, NEUROD1, NFATC1, NFE2, NFE2L1, NFIX, NFYA, NKX2-3, NKX2-4, NKX2-5, NKX2-8, NKX3-1, NR1D2, NR2C2, NR4A1, NRF1, OLIG3, OSR1, OTP, OVOL1, PAX3, PAX9, PBX1, PBX3, PDX1, PHF21A, PITX2, POU1F1, POU3F1, POU3F2, POU4F3, POU5F1, POU6F1, PPARA, PRDM1, PRDM12, PRKAR1A, PTF1A, RARA, RBPJ, RFX1, RFX5, RREB1, RUNX1, RUNX3, SALL2, SCRT2, SETDB1, SIN3A, SIX2, SIX6, SMAD4, SMAD9, SNAI1, SNAI2, SOX17, SOX18, SOX2, SOX3, SOX8, SOX9, SP2, SP4, SPDEF, SPIC, SREBF1, SRF, SRY, TBP, TBX1, TBX2, TBX20, TBX21, TCF3, TEAD1, TEAD3, TEF, TERF2, TFAP2E, THRB, TLX3, TP53, TRPS1, USF2, USP7, VDR, XPA, YBX1, YY1, ZBTB1, ZBTB12, ZBTB20, ZBTB3, ZBTB32, ZBTB34, ZBTB37, ZBTB41, ZBTB45, ZBTB6, ZEB1, ZFP1, ZFP14, ZFP2, ZFP30, ZFP42, ZFP82, ZFP90, ZFX, ZKSCAN1, ZKSCAN7, ZNF101, ZNF12, ZNF124, ZNF132, ZNF133, ZNF135, ZNF14, ZNF143, ZNF154, ZNF157, ZNF17, ZNF174, ZNF181, ZNF182, ZNF200, ZNF214, ZNF224, ZNF225, ZNF232, ZNF250, ZNF251, ZNF280B, ZNF296, ZNF30, ZNF304, ZNF322, ZNF331, ZNF33A, ZNF343, ZNF345, ZNF354A, ZNF37A, ZNF408, ZNF415, ZNF418, ZNF420, ZNF433, ZNF440, ZNF445, ZNF454, ZNF470, ZNF493, ZNF497, ZNF500, ZNF501, ZNF525, ZNF547, ZNF549, ZNF555, ZNF557, ZNF560, ZNF566, ZNF571, ZNF572, ZNF574, ZNF580, ZNF582, ZNF586, ZNF587, ZNF592, ZNF605, ZNF607, ZNF611, ZNF623, ZNF625, ZNF652, ZNF665, ZNF671, ZNF677, ZNF678, ZNF700, ZNF701, ZNF718, ZNF729, ZNF763, ZNF764, ZNF777, ZNF780B, ZNF79, ZNF808, ZNF81, ZNF813, ZNF821, ZNF829, ZNF83, ZNF836, ZNF84, ZNF841, ZNF85, ZNF860, ZNF879, ZNF91, ZSCAN10, ZSCAN2, ZSCAN25, ZSCAN29, ZSCAN30, ZSCAN31, ZSCAN4, ZSCAN5A, ZSCAN5C
Column: 12864_2019_6051_MOESM5_ESM.xlsx-Sheet1-TF
Caption: contrasting lipid and fatty acid content in fresh water (67 genes with p < 0.0**5**)  Table S1. Motifs in SalMotifDB that were significantly enriched (p < 0.05) in the promoters of genes in gene set 1: genes that are differently regulated between Atlantic salmon that were given feed with contrasting lipid and fatty acid content in fresh water. (XLSX 35 kb)

Paper: PMC6720087
